Paper: PMC6073330
Source: Rummagene, which extracts columns of genes from supplementary tables. Genes are given as human symbols even where the study used another organism, and not in the table's order.

Column: ijms-19-02140.nxml--Target
Genes (6): NR1I2, CYP1A2, CYP2E1, GAPDH, AHR, CYP2D6
